Paper: PMC9529829
Gene lists read by software from the paper's tables and supplementary files (Rummagene). Names were converted to human gene symbols, whatever the organism studied; row order is not kept.

Column: v1.xml-TABLE_2-Genesymbol
Genes (10): OAS1, OAS3, PSEN1, IFIT1, ISG15, DDC, IRF7, MX1, RSAD2, CASP1

Column: v1.xml-Table_4-Symbol
Genes (8): SALL2, SLC18A3, CFAP276, CASTOR2, HYDIN, FOXJ1, NNAT, PRX
